Paper: PMC11734225
Source: Rummagene, which extracts columns of genes from supplementary tables. Genes are given as human symbols even where the study used another organism, and not in the table's order.

Column: 13000_2025_1602_MOESM1_ESM.docx-0-Molecular_1
Genes (8): ASPSCR1, DVL2, MED15, NONO, PRCC, RBMX, SFPQ, ZC3H4
